Source: Rummagene, which extracts columns of genes from supplementary tables. Genes are given as human symbols even where the study used another organism, and not in the table's order.

Genes (19): FAU HTR1E PSMD1 RPS13 RPS15 RPS16 RPS17 RPS18 RPS19 RPS20 RPS21 RPS23 RPS24 RPS25 RPS26 RPS27 RPS28 RPS29 RPS5
Column: Supplementaryfile1.docx-1-Sample_No

Paper: PMC12588903
